Paper: PMC10762672 (part 1 of 4)
Source: Rummagene, which extracts columns of genes from supplementary tables. Genes are given as human symbols even where the study used another organism, and not in the table's order.

Column: pwad027_suppl_supplementary_table_s1.xlsx-hMSC_WT_hypoxia_vs_normoxia-Table_S1_DEGs_identified_by_RNA-seq_analysis_of_human_vascular_cells
Caption: 857, 259, 205 downregulated DEGs in hMSCs, hVECs, and hVSMCs, respectively (Fig. S1E and **Table S1**)  Click here for additional data file
Genes (1780): HIC1, TFR2, EEFSEC, GEN1, HEATR5A, THSD1, SH2D4A, VWA8, CCN4, SMIM19, SMOX, ARK2C, SEPTIN11, TMEM71, MFAP4, SESN1, SFN, ANXA3, GINS1, DAPK1, DAAM2, AFP, BRICD5, KIF21A, PINLYP, FIBIN, EPHA2, GMNN, AMOTL2, H1-0, RNF227, DHX32, CPA4, SYNJ1, TEK, ZNF367, CDT1, BTN3A3, PHLDB2, CEP162, SKA1, IDI1, TMEM38B, NUF2, CYFIP2, C1orf21, PPME1, RPL39L, ENPEP, FRMPD3, UNC13D, KCTD16, PDE8B, SLC25A25, MMP17, LRRC45, THBS2, SOX15, TRIP13, TMSB15A, PTTG1, NUSAP1, KIT, OARD1, ECT2, TAFA5, CFAP96, SLC25A10, NET1, NHSL1, ARMCX3, PDE6B, PRCD, H1-10, CDCA2, MPI, HEY1, CKS1B, CPE, C9orf72, HAND2, LRRC56, THBS1, FAT4, SFI1, AURKB, COLGALT2, NDC80, H2BC15, NAV3, RUSC2, DEPDC1, DUS4L, FAM241A, ADAM12, PRDX6, IRF7, LSS, NRXN3, MIMS1, ZBTB14, HOXB3, DST, PCDHGB1, MGME1, RIBC2, CYP51A1, TNNT2, TIGAR, CDCP1, COL8A1, TRIM55, CA11, NCDN, SQSTM1, CD9, E2F7, BEND5, NUDT6, ACKR3, TMEM120A, CYGB, LGALS3, LRRC15, CNTNAP3, ARHGEF3, HUNK, MAMDC2, TSPAN11, CCNF, CKAP2, ACHE, PTPRN2, TICRR, PTCHD4, SNCA, BDNF, ABI3, CDC42BPG, ZNF292, RTN4R, IL27RA, RBM20, ARHGAP42, ANXA2R, SUSD5, DAB2, EBF2, VEGFA, LATS2, VLDLR, PLXNA4, PREPL, GAS6, PDE4B, RCAN1, AEN, NABP1, CLDN1, BRINP2, PIMREG, KIF20B, SPR, RNF150, PRELID2, GRPR, TIGD7, ALDH4A1, DHRS12, FN3KRP, COL17A1, SERPINE1, KHK, SLITRK1, B3GALT2, C21orf58, L3HYPDH, INSYN1, DNAJB9, FOXM1, LYPD3, SHCBP1, SCN2B, ZSWIM4, ANGPT2, VMAC, NLRX1, TPM2, C1orf50, MARCHF3, TMEM217, TMEM220, LDLR, LRP1, RMI2, PAK3, CENPN, SLC29A4, TRPA1, VAV3, HSPB6, EPHA4, KCNK2, ANO1, S100A10, KIF14, BHLHE41, HASPIN, FABP3, PHF7, SLC16A3, F2RL2, TTK, MAP10, SLC25A13, SYTL5, HMGA1, DARS1, SMPD1, EEF1AKMT2, BST1, TBC1D2, HSPB8, RPS6KA4, KIF24, PFKFB4, MYBL2, CNRIP1, STAC3, NR5A2, MCM3, MGARP, RPP25, CLK1, SERPINB7, IL1RAP, FIBCD1, GGCX, SHROOM1, PRSS53, DTX4, ELMO1, HOPX, SPACDR, H2AX, DUSP1, POLA1, GALNT10, H3C4, COL9A2, SULT1B1, HTR1D, SSTR1, MDGA2, PCK2, PCDHGA10, NAP1L3, C2CD2, AFAP1L1, ORC1, TBCK, EMP2, WNT7B, TRIM59, SOX11, ANP32E, TESMIN, CRIM1, CEP152, ATG10, NOTCH3, GTSE1, FAM111A, PXMP4, MATN3, ATP8B2, YBX2, POFUT4, ZNF724, INTU, CACNA1C, SLC7A11, MANBA, HAPLN1, TMEM200B, ATCAY, RAC2, ARFGEF3, NEK2, GGT7, PCDHA12, HROB, SVBP, PDGFB, ACLY, MCUB, MPP2, WSB1, DNAJC6, BUD13, BRCA1, STIL, CTHRC1, ATP10D, GAS2L3, GATA2, ADAMTS18, FOXF1, NEK3, GHR, CCNB2, SCN1B, MAFF, S100A1, FDFT1, TSPYL2, COL4A1, CDH10, ZNF684, MAML3, PNPLA3, PPARGC1B, SMC2, MEIS3, TNFRSF10B, CYP11A1, PRR5, ADGRA2, IRF1, SRGN, ENO1, SDSL, TEF, LRRC71, ADGRG1, EXO5, COMT, OAS3, EMP1, ABCA1, ANPEP, NCR3LG1, CCDC121, SEMA6D, SHROOM3, MAD2L2, HJURP, CFAP300, GLRB, WWC1, SLC14A1, CCNB1, POLQ, RASSF7, PCDHA4, ISG15, NUDCD2, PIGA, H2BC12, S100A6, KAZN, SCN8A, CIP2A, PLEKHM1, HSPG2, RNFT2, UNC5CL, GABRA2, HSPH1, TMTC1, RRAD, ETV4, CNN2, SLFN12, PPP1R3C, MARS2, POLD3, ANGEL1, DOCK2, SH2D5, TEAD4, LUM, PITPNC1, ANKRD17, PRKAR2B, ABCC3, IFT25, TRIOBP, RNFT1, GPD1L, MSMO1, CITED2, SNAPC1, KLF6, MCM2, CKAP2L, C1QL4, ARHGAP11A, SPAG5, MYLK2, NEMP2, UPP1, ALPK2, E2F8, BUB1, MTBP, DYSF, IL17RE, INHBB, BAG1, TFB1M, PGF, HNRNPD, NAGS, CLDN4, SOBP, CACNG4, CHST11, RRP12, GUCA1B, FANCC, ASF1B, SREBF2, DOK5, NARF, RND3, ARHGAP19, FAM167A, SH2D3C, RPS6KA5, SUV39H1, PTPRB, SLC9A7, H2BC5, SERPING1, SGO2, PCDHB11, RASD1, LRRC8D, SCARA3, LMCD1, DNAJC3, ANGPTL2, TMCC3, CSDC2, PDE4DIP, CD163L1, DMC1, TMEM50B, SLC2A1, SLC2A6, HNRNPA1L2, ZNF106, G6PD, HIVEP1, GLIPR1, NSD2, NAV2, SGMS2, KRT7, RHNO1, CDIP1, PRC1, KRTAP1-5, WDR62, RCN1, ALKBH2, LDOC1, POLE2, CX3CL1, RORA, HILPDA, LONRF2, ANOS1, LDB3, PLD3, CPAP, EBI3, SLC1A1, CSGALNACT1, FANCG, DUOX1, GUSB, VWA5A, PCYT2, SPARC, STRA6, GLIPR2, SIRPA, SETBP1, LEMD1, RIPK4, TRIM7, ARHGEF16, REEP4, MST1, CYB5R1, KIF23, DSC2, KCTD19, ANKRD37, GVQW3, SCN4B, GFAP, PDE1C, CA5B, MCM5, SIL1, FAM20C, C16orf86, OMA1, CYB5R2, SLC20A2, DUSP5, SERPINB1, GLYCTK, TH, TIMELESS, ZC3HAV1L, ZNF486, ARHGAP4, DENND6A, ARTN, CEBPB, DLG3, VRK1, AR, PPM1K, FNDC3B, ROR2, MAP7D3, TRH, SERINC5, COL9A3, MAP2K1, AFAP1, AJUBA, SLC35F5, PHLDB3, CLEC2B, RBM3, EVA1C, RTKN, PLCB2, PIK3C2B, SPANXD, RAPGEF6, LRAT, INPP5D, ZNF747, EMC9, ABLIM1, NKIRAS1, FIGNL1, CDCA5, OPN1SW, TEDC1, PAQR4, NUAK2, RACGAP1, PRRT4, KLHL20, SLC37A2, PRSS27, STAT5A, CABCOCO1, DHFR2, ASB13, RFTN1, C6orf141, TLL1, SSX2IP, DLGAP5, CENPE, TM7SF2, SKA3, NINJ1, HIRIP3, FTL, ACTL6A, MNMIP1, RMI1, IGFBP3, PPP1R3G, PFKFB3, VGF, FBLN7, GREM1, FAM110A, CLDN6, RPS6KA2, HBEGF, PIEZO2, MYL9, SEMA3D, SMCO4, FAM13A, SLC38A6, CTDSPL2, KIF20A, PCDHA2, SPATA13, ERFE, VSIG8, SLC35E3, GSTCD, PTP4A3, LIG1, ABCA12, BARD1, MXRA5, MAD2L1, RASIP1, HS3ST3A1, MUC1, STARD4, IL7R, KIF15, ZHX2, FAR2, SPA17, FZD8, GNPTAB, LY6K, IL12A, EFCAB11, MELTF, DYNC2I2, RFC2, TNFRSF11A, ZNF528, CALHM6, NAP1L5, PRTFDC1, SDCBP2, IGFBP6, S100A3, PLK1, TNC, TPX2, UBALD2, SEMA4B, ESCO2, STMN3, COL13A1, TMEM132B, TPD52L1, TOB1, ROR1, ANO7, IGFBP4, ASCC3, ADAMTS12, FRRS1L, RNF144B, CENPH, TMEM158, SMOC1, FZD1, SLC16A4, NEXN, SLC22A17, CYB561, TALDO1, GFRA2, SLC43A2, AQP1, DUT, FRMD3, FANCI, SQLE, CEMIP, AUH, NEURL1B, PHYHIP, NCAPH, TMEM107, SETD7, FADS3, S100A2, SH3BGRL2, GPR153, MTR, VSTM2L, SHMT1, HMMR, LRP1B, RAD51AP1, FANCL, DNA2, PRKAA2, SUSD6, IMMP2L, HIPK2, TRIM22, ALDOC, SH3BP5, FAM171B, SPC24, NASP, HS6ST2, RHEBL1, PTGS2, KPTN, TNFRSF13C, THEM6, ATP6V0E1, CADM4, CNTNAP3B, NOL6, TPBG, H2BC21, LCP1, COL21A1, SERTAD4, ALDH5A1, RFC3, TCEA3, PABIR3, KDM4B, PCDH19, CCN1, RAMP2, GPSM2, SNRPN, FAM107B, JPH2, SLC7A6, ADRA1B, KIAA1328, C18orf54, PDK1, MCM7, RNF144A, KCTD1, NRG1, FMC1, TMEM92, S100A4, CLDN7, KCND1, CA9, IKZF2, TKT, FBN2, HMG20B, ARRDC3, HENMT1, ESPL1, APLN, DYNC1H1, DYNC2I1, ACVRL1, CDKN1A, ERO1A, FCHO1, SPRY2, HMCN1, NCAPH2, CCT6B, TTC9, BNC1, TMEM130, GALNT16, FGF2, CAVIN3, NR4A2, PRDM1, TLCD1, MEIOB, CNNM1, TLR2, ERRFI1, KIF4A, RRM2B, TMPPE, POLD1, PPP1R13L, C2orf72, LHFPL1, ABHD4, SOX21, GRB7, HSPA5, PALLD, COL27A1, LAMA5, FDXR, RGS5, LRRN1, SYP, H2AZ2, HK2, CHPF, EPAS1, IL6R, PRR29, NID2, CNNM2, MOCS1, NTRK2, PDGFRL, RASSF1, RHPN2, FBXO32, CABP1, SMIM10, H2BC4, YPEL2, ODAD4, UBE2H, ATG9B, LYNX1, BMP4, EPG5, MCC, CCDC15, CDKN2B, BAG2, COL24A1, MEST, NOXA1, SERPINI1, TFAP2C, ZNF691, EFEMP1, SEC61A1, EBAG9, GPRIN2, PTCH1, CCNG2, SLC2A9, LFNG, MYF6, CENPK, DIRAS3, GNG2, MELK, CRACD, CCN2, ROPN1L, SVEP1, TFRC, ASIC1, MASTL, MMP23B, GSTO2, GHDC, NMB, MAPRE3, LY96, PLEKHH2, SCN2A, BGN, RAD21, APOLD1, HYOU1, WNT5B, GPAT3, TUFT1, DDAH1, UBE2E3, GLYATL1, CLSTN2, CCDC9B, SLC2A3, NPDC1, GABPB2, CEP128, ENOSF1, RPS27L, PCDHB8, ALOXE3, CEP135, DACT3, UGCG, SMC3, CFAP157, NDRG1, SLC36A4, GTF2IRD2, CXCL6, ARL6IP6, CBR3, CNN1, TMEM151A, CHAF1B, CDKN1C, DDIT4L, GLS, MMP15, ATP2A3, MLPH, GPR20, DNTTIP1, CROCC, C14orf39, RCAN3, TRAIP, ST6GALNAC2, ANLN, NR2C2AP, SELENOM, SCIN, TBX10, DNAI3, ZMYND10, IGSF10, LRR1, SESN2, ENC1, ENTPD7, KIAA1755, ZNF395, RUMY4, TMEM91, BEND6, HAS2, C1S, ATAD5, TK1, SAPCD2, GPR135, MYO15B, CENPA, ZSWIM6, AK4, CFAP410, ZNF85, OSR1, DNAJB11, DNALI1, DDX39A, PTPRH, GRIN3A, LYPD6B, ALDH1B1, SLITRK6, TROAP, HSPA2, ADGRF4, PLK4, FANCA, GFRA1, ABCB4, PDK3, CD82, SEC14L2, TPM1, ENPP2, LYL1, HAUS8, AASS, MACF1, FBXO2, PLXDC1, ANKRD33, LMNB2, WRAP53, TULP2, MAGEB17, ME1, LRRC8C, SYNE2, GPI, IQGAP2, SYCE1L, PKN3, FBXO6, COX6B2, CDC45, LMOD1, MYO5C, HK1, ZNF467, CALD1, TYMP, LGR4, COQ8A, CHST7, SC5D, CENPI, NTSR1, MAMSTR, IGSF3, ADAMTS14, SAMD5, JAK3, CACNA1H, EXOSC9, NPR3, HSD17B7, PLP2, LACTB, KRTAP2-3, H2AC6, WIPI1, APOBEC3B, GDF11, CACNG6, LOXL4, PPIC, PKMYT1, NXN, GUCA1A, XRCC2, HMOX1, MIF, PIP5KL1, RPA3, MMP16, HINT2, RBL1, MMP2, SNX18, GPC1, SLC39A14, UBE2S, CENPO, LMNB1, NETO1, ELFN1, ZC3H12A, CAMK2B, PRRX2, CDKN3, ALDOA, TPI1, MMP24, OIP5, UBE2T, BAIAP3, STC1, CHTF18, EXTL1, SAP30, EGLN1, SPC25, PAPPA, PIK3R3, RSBN1, GADD45G, GCAT, SPON2, BRCA2, OLFML2A, RFX5, HMGB2, SLIT3, EPHX1, DNAJC22, C4orf46, FBXO43, PARD3B, TMEFF2, FAM229A, KCNG2, KCNK6, SERPINB9, CNTRL, ANKRD45, TMEM106A, MON1A, TMT1A, NFASC, KCNK12, DSCC1, PGAM1, RTN4RL1, ERCC6L, PLGRKT, EMILIN2, MAP3K1, TSPOAP1, STMN1, CYP1B1, NXT2, COXFA4L2, KIF18A, MYO7B, SLC6A15, ZNF792, SP140L, SLC16A2, ZWINT, NALCN, RAG1, H3-3B, SEPTIN6, TGFB3, GEM, INTS8, WDR54, ACSS3, PHF19, SLC7A14, LTBP1, WFS1, ABTB2, CLGN, MAPK13, SLC34A3, ZMAT4, ICOSLG, KBTBD8, IFI27L1, ABAT, CNTROB, GCLM, CLCA2, SLC24A5, LAMA1, PIF1, OXTR, SH3TC2, ERICH5, ITGA2B, MEOX1, BAMBI, CPA3, H2AZ1, CARHSP1, DTYMK, LRP8, CA12, DEPDC1B, PCSK1N, FOXL1, FBXO4, ORC6, SLFN13, PER2, HNRNPUL2, HSD17B14, ACOX2, KIAA1671, SULF1, SOX9, CAMK2N1, MAP2K3, APCDD1L, SUGCT, ME3, SLC4A11, SLC43A3, CUBN, PRPS1, MAP3K7CL, GNGT2, CACNA2D4, ADAMTS1, FES, EME1, PCDHA11, ZNF749, LDHA, PTGER4, RRS1, GPX7, SLC16A14, ANGPT1, PAG1, INSIG2, PTGIS, PLAC8, BTG1, PPARGC1A, TRPC4, GPR146, CHORDC1, NCAPG2, COL12A1, PVR, IRAG1, GINS2, FAAH, F2RL1, EVC2, CDKN2C, TNFSF9, INCENP, NDC1, ARHGEF39, H1-2, TP53INP1, ENKD1, ITGA11, TRDMT1, FOXRED2, KCTD12, MIS18A, DEK, ZBTB42, TM7SF3, NSMCE4A, PKNOX2, MEGF6, RGPD2, NRP2, LMAN2L, MAP1LC3C, CENPM, DNAH11, TNIK, ADAMTS5, MCM4, PRKG1, DNAJC1, NEDD9, MT2A, TOX3, USP1, PLCB4, OSTM1, CYTH4, TNFRSF10C, TXNDC16, PLCXD3, DUSP8, ZNF610, TMEM150A, ASPM, PLPP4, PRNP, ULBP1, HAUS3, DIO2, SLC17A9, TAF13, TXNRD1, NDST3, KDM3A, CAMKMT, POSTN, PLIN4, HMGN2, PPM1H, FAS, PSCA, NR4A3, SCD, ID1, NRIP1, NCAPD2, CDC25B, GLIS3, ITPR3, FAM161A, BBC3, FTH1, SELPLG, CNST, SIGIRR, FBXO22, CRYBG1, DSC3, LASP1NB, UBE2C, EDEM2, TSLIG3A, MARCHF10, DBNDD2, CDC7, GGT5, LIPT2, RASL10A, LPIN1, SLC16A7, DHCR24, GNRH1, PHLDA1, HHEX, KLF11, PTX3, DKK2, MBD5, PARPBP, IGDCC3, TMEM119, NDNF, SEL1L3, NIPAL1, CACHD1, SIK1, GOLGA8A, ZBTB3, PELI2, SIX5, TIPE1, ARL6IP1, MANEAL, CENPL, RNASEH2A, RAPH1, KIF2C, HMGCS1, AMH, TRIB2, PDP2, BMAL2, KCNS1, SDK2, PSRC1, C17orf58, LZTS3, ARL4A, CBX7, ARMH4, BHLHE40, PKP3, TXNRD2, MGAT3, NBPF20, FAIM, RRM2, AMT, SLC11A1, MGST1, HDHD5, AGTPBP1, GALNT14, SHISA4, NR2F1, KNSTRN, GIPR, MMP1, MAP2, KCNE5, FILIP1L, PLK2, LAYN, C5orf46, ANK3, SAMD3, TMEM240, PSIP1, GASK1B, SMC4, DCHS1, TENM2, FBLN5, ITPRIPL1, BUB1B, CMSS1, ZNF561, RHOU, FANCM, CDCA8, AMPD3, GDF5, NFKBID, PSMC3IP, PPFIA4, SLCO2A1, TNFSF4, TPP1, INHA, SRPX2, LRRC17, BICRAL, CBX2, NAALADL2, MXD3, ISG20, LIMA1, SNAP25, PCDHB13, RAD54L, CFAP251, DHCR7, PALMD, NCSTN, FAT3, PAWR, ZNF771, PIH1D1, TGM2, EDN1, MCAM, H4C8, TNIP1, CENPW, FLRT2, MAN1C1, RAPGEF4, CLU, PPP1R35, PRR11, RUMY2, SP4, FLT1, MAP1A, CENPC, JDP2, TMCO4, QPRT, CILP2, PDE7B, HGF, MUC19, DKK3, CKS2, PTPRN, ANGPTL4, PCLAF, MT1E, YEATS4, ABLIM3, EIF4E3, SAT1, HYLS1, MIF4GD, HMGB1, FASN, TMEM143, XRCC4, SACK1D, DLG1, KYNU, DBP, PHETA2, MSX2, BIRC5, FBXO5, SVIP, ACADS, PPL, NEFM, SHC4, CXCL16, RLF, DCAF15, NTRK3, SERPINH1, IGF2R, PLCH2, IRAK2, TCAF2, CCDC150, DOCK6, PRICKLE1, GULP1, CRYAB, PTMA, NSDHL, SYNGR2, MXI1, ARSG, HIF1A, TDP1, PRDM8, RGS17, LUZP2, VIM, LIMS2, YPEL1, KIF11, SFR1, FAM131B, PCSK9, INKA2, TNFRSF11B, SPTBN5, ZMAT3, BNIP3L, CHAC1, C1QL1, CDC25C, KNL1, PGM1, TMLHE, GINS3, LRP4, PLK3, HEPH, PDE4A, FEN1, SACK1F, CDK2, DDIT4, DNAJB4, ITPR1, LTK, SUN2, PFKP, KNTC1, RAB42, CCDC34, RCAN2, IQGAP3, STX1A, CREB3L4, CYP27A1, MVK, SLC49A3, NRK, CYP2A6, ZNF804A, FADS2, ARHGDIB, HEG1, UCHL1, MTFR2, FST, RP1L1, EPOR, TMEM59L, PLCXD2, SOCS2, RECQL4, SCD5, TAMALIN, PMF1, ANKRD42, PTER, CCND2, DPP4, CDC20, MTFP1, RAD9B, MICAL2, NEIL3, FAM111B, ATP8B1, MMP3, MZT1, WDR77, EZH2, CENPU, RASGRF1, FAM162A, NNMT, CDON, COMTD1, B9D2, TRPV4, FRMD6, CMBL, PODN, FOXS1, ODAD2, PRX, OXER1, MED30, PCBD1, SLC41A2, PGAM4, CREG1, CXXC5, WDR76, CCDC160, INSIG1, SYDE2, NEGR1, AMZ1, NT5C, NDRG2, UQCC3, PKD1L1, ANKZF1, DSN1, LIN9, CIT, TUB, TGFB2, AKR1B1, NOSTRIN, TNNT1, KIAA0513, RASL12, FKBP14, MYEOV, GDF15, CEP55, ANKRD1, BCL11B, RTKN2, TPST2, CENPX, MVD, PLPPR2, USO1, GPR137B, PROB1, ZNF653, TACC3, EGLN3, SYN1, ATP8B3, EPS8L1, PARP11, THAP10, ANO5, DBF4, CCDC77, SYPL2, FANCD2, ATP23, CDKN2D, PCDHGB4, ADGRB2, EPDR1, GNA14, ID2, KIF18B, ROBO4, PTPRG, ULBP2, LRRC32, TRPC3, CTDSP1, CIART, LMNTD2, SYNPO, CDKL5, NAA80, P3H2, CRHBP, HMGB3, OSBPL10, CSMD2, FAM110B, PFKL, TMPO, PROCR, LCN9, PGK1, SLC38A5, SSC5D, ENO2, NPTX1, KCNQ5, KCNJ12, PHF10, EXO1, SGO1, PDZD7, EGF, POC1A, IL18, C1orf198, ARLN, NRTN, SLC25A40, ZNF341, TUBB3, SDHAF4, ZNF880, NOX4, NOL3, AURKA, NRGN, BTG2, HMGCR, GPRC5C, MKI67, CBX5, CDK1, XBP1, OLR1, HELLS, NUDT1, VASN, SESN3, TYMS, ABHD17C, CENPQ, PKP2, PGD, CHPF2, LAG3, TMEM45A, CCNA2, AMIGO2, CDCA4, SP140, CCDC157, RGS2, EXOSC8, HIF3A, SPAG4, CSF1, CLEC2A, TIE1, NFIL3, ARHGEF37, SASS6, RNF157, PRIM1, PLXDC2, SRPRB, DTL, TERF2IP, IDUA, BNIP3, E2F1, GBP1, MBOAT1, BRIP1, REXO5, PROCA1, RAB20, ADPRH, ZFHX2, EYA4, PNMA2, CYP2S1, CCDC80, PPP1R3E, FGF14, CDCA3, HSPA12A, PHLDA3, E2F2, RRAS2, RECK, MPZL2, ALPK3, ETV1, TCF19, MDM2, ADA, TFPI2, NXPH4, SLC48A1, ENDOD1, SLC27A3, HPDL, MIS18BP1, ATF3, FAH, ACTA2, CFH, CDK19, BORA, NQO1, NEMP1, ADGRD1, PLEKHG4B, MTSS2, NCAPG, TMEM178B, SEMA7A, SYT15, ITPKA, ARL10, GIPC3, P2RX6, DOK6, CENPF, LUZP1, FGD4, TOP2A, GEMIN2, TTC32, GPHN, PIR, CHRDL1, KIF22, GAP43, EGR1, RAD51, FRAS1, HACD2, TSC22D2, MEGF10, NOMO1, BCL2L12, HTR7, AP1G2, DHFR, PCDHGC4, ITGA6, BLM, H2AC25, ZNF215, MINAR1, SPP1, XKR6, PBK

Column: pwad027_suppl_supplementary_table_s1.xlsx-hMSC_WT_hypoxia_vs_normoxia-Unnamed_1
Caption: 857, 259, 205 downregulated DEGs in hMSCs, hVECs, and hVSMCs, respectively (Fig. S1E and **Table S1**)  Click here for additional data file
Genes (1784): KCNQ5, PINLYP, P3H2, LHFPL1, UGCG, FAM110B, YBX2, TCAF2, HAUS3, TMEM71, FOXM1, HTR7, SLC2A3, STC1, EPAS1, ASB13, IMMP2L, CAMK2N1, MYBL2, IRF1, PHF19, IL7R, GUCA1A, COL12A1, NRIP1, ROR2, VAV3, GTSE1, NXN, SPATA13, CMBL, MBOAT1, FAH, TNFRSF10B, RGS17, CNTROB, POLD3, PTX3, DHFR2, MTFP1, TMEM119, LAG3, EFEMP1, C17orf58, HASPIN, CDC45, LCOR, MAPRE3, LTK, ARHGEF3, CDCA3, TTC32, LRRC71, AEN, THAP10, TMEM45A, ZBTB3, PLAC8, KIF14, ICOSLG, MYO7B, SGO1, NAP1L5, BAG1, RAD51, ENDOD1, MEGF6, ULBP1, ZNF691, EPOR, ADAMTS1, FANCG, SMCO4, UBE2T, YPEL2, IDI1, AJUBA, SLITRK6, PRKG1, TAFA5, C5orf46, POLD1, RASIP1, PITPNC1, MIF, EPHA2, PRRX2, TNNT1, ARMH4, CA5B, CRIM1, PTPRN, MCM3, CFH, TTC9, GAS6, PGD, SIK1, GNGT2, ATP8B3, CAVIN3, HSPA2, SMOX, DUSP1, ISG20, DNAJB9, MEGF10, SCD5, RAB20, CDON, DHFR, MAD2L1, CAMKMT, BST1, FAM167A, SPAG5, DIO2, TOX3, PRSS27, SYT15, SLC16A14, ADGRD1, BRINP2, TRPC3, ALPK2, GDF11, PRDM1, PHLDA1, ZNF215, PROCR, TRPA1, MAGEB17, DEK, RP1L1, DST, EPDR1, GPR135, KNL1, CHORDC1, TMEM91, H1-0, CACNG6, MCM2, IGSF3, MED30, CADM4, NRK, MAFF, SLFN12, CCN2, EEFSEC, MELK, PPP1R3E, EXOSC8, FGF2, IRF7, SIGIRR, RIBC2, SLC16A7, SAP30, L3HYPDH, CYP51A1, TK1, SPRY2, SPON1, CCNB2, BAIAP3, ARRDC3, VRK1, SVBP, SEMA3D, GPRIN2, CYP1B1, SLC25A13, TEK, PGM1, STAC3, PHLDB3, KLHL20, WRAP53, FBXO2, PDGFRL, OAS3, SLCO2A1, SLC16A4, KCNG2, ANK3, FOXL1, H2BC12, CENPU, GAS2L3, TXNRD1, KIF11, PIR, CCDC121, YPEL1, TPI1, GOLGA8A, SLC35E3, TMEM106A, SMC2, RECK, RTKN2, ZMAT3, ARL6IP6, FIGNL1, GINS3, CEBPB, PHLDB2, MIF4GD, C1orf21, SERTAD4, CNTNAP3, HSPA5, CDKN2B, LPIN1, SLC22A17, MAN1C1, COL17A1, ARL10, UBALD2, XRCC4, FABP3, IFT25, FEN1, MMP16, SNCA, TNC, TNNT2, RCAN2, TMSB15A, ZNF792, BUB1, GLIS3, AFAP1L1, EBF2, HENMT1, LOXL4, TMPPE, KCNE5, GRIN3A, JDP2, COQ8A, KCNK12, PLXDC1, EPG5, PTCHD4, CHTF18, CSF1, MIS18A, PLIN4, PLEKHH2, NARF, CDC25C, S100A1, GREM1, CNN2, SOX9, BIRC5, CCN4, ATG10, ATG9B, CSDC2, HIC1, PIP5KL1, POLQ, LY96, TPM2, MTBP, TMEFF2, TNFRSF10C, NAP1L3, PMF1, TICRR, FCHO1, CCNF, BEND5, SLC25A40, DEPDC1B, OMA1, CENPE, FAT3, GNA14, STMN3, APOBEC3B, NRGN, FADS3, PTPRG, DHCR24, SAMD3, TMCO4, INCENP, ERICH5, SSC5D, FBN2, SSX2IP, KIF2C, WDR77, SH3TC2, CUBN, FAM162A, ARFGEF3, SFI1, CENPO, RORA, TIGAR, TMEM92, RAG1, FTH1, STMN1, SCN8A, HMOX1, PDE7B, CNRIP1, TBCK, SRPX2, KCTD12, GEMIN2, RFC3, MAP3K1, BNC1, FANCC, CD163L1, BHLHE41, SRGN, PLD3, INSIG2, NASP, XRCC2, XBP1, KIF4A, PSIP1, LIG1, ENTPD7, RASSF7, SEMA6D, DENND6A, SLC2A1, PLK1, CCT6B, GABRQ, KCNJ12, NAV3, PTPRN2, CARHSP1, GRPR, IL6R, HEY1, SLC25A10, MBD5, CYFIP2, NCAPG, IGSF10, CX3CL1, GSTO2, ZNF724, HEATR5A, NEGR1, PGAM1, THBS1, EPHA4, ENKD1, TERF2IP, LMNB2, ZMAT4, TAMALIN, ACADS, CENPK, PDZD7, ZNF749, SEC61A1, ALPK3, AURKA, RAPH1, PGK1, SLC48A1, ULBP2, MCM4, ACTL6A, PLCXD2, HIVEP1, CFAP410, PTTG1, ANKRD42, CABCOCO1, USO1, CABP1, TPM1, H2AZ1, BTG2, ZNF106, ADRA1B, HJURP, AMZ1, SCIN, TM7SF2, SLC11A1, NET1, CCDC77, ATP2A3, GFRA2, TSPYL2, MEIOB, KCND1, AURKB, SYPL2, CYP11A1, CIP2A, CLCA2, DCAF15, BEND6, CKAP2L, MLPH, MGARP, OLFML2A, TGM2, NPTX1, FBXO6, ANKRD33, TIPE1, PRKAR2B, HYLS1, ACOX2, MVD, GPR137B, NOMO2, CEMIP, PRKAA2, STAT5A, GPHN, DUOX1, DSC2, BRCA1, NOMO1, SIX5, PNPLA3, ZNF467, NOX4, SLC38A5, NEDD9, ADGRA2, CENPW, PCDH19, ANO7, PDGFB, BTG1, CDCA4, PRCD, SPR, HSD17B7, SUN2, ZC3H12A, RIPK4, LRP4, SGMS2, PROB1, ABHD17C, HAS2, ITPR3, HAND2, RNFT1, DBNDD2, ATP8B2, HIF1A, RRP12, PPL, HNRNPUL2, UNC5CL, IGFBP3, MPP2, CKS2, TGFB3, TRPV4, HNRNPD, JPH2, PSRC1, ROBO4, PRR29, CNNM2, BORA, FOXF1, ID1, DSN1, FAR2, EDN1, SP4, MT1E, SLC9A7, FBXO43, HSPB8, NUAK2, ELFN1, FTL, LRRC56, CLGN, GPI, SLC1A1, KIF20A, PPP1R3G, MOCS1, CHPF2, MAP2K1, SERINC5, KIAA0513, VSTM2L, KPTN, SLC7A6, MYO15B, ABHD4, MON1A, CDCA8, GABRA2, PHF10, H2AC25, DUS4L, TP53INP1, CENPI, PLGRKT, F2RL1, PCDHA12, COL4A1, SLC14A1, CLK1, MTR, HMMR, ZC3HAV1L, HEPH, HSD17B14, ODAD2, SMOC1, ADGRF4, ACKR3, CENPH, CPAP, DNAJC3, BAG2, MYL9, XKR6, ANXA3, AK4, RPS6KA2, KDM4B, MCUB, APLN, NFKBID, ABCA12, GGT5, APCDD1L, MCAM, ABCC3, TMEM217, ENOSF1, RASL10A, WWC1, SC5D, NDC80, HMGB1, SLC39A14, COMTD1, NR2C2AP, SERPINB9, HELLS, ZNF561, WFS1, ACTA2, DHX32, DTX4, ASIC1, TEAD4, FANCD2, LMNTD2, VLDLR, SELPLG, MGME1, PALMD, PIF1, FBXO22, ABCB4, GNG2, PGAM4, TSLIG3A, DOCK2, WDR76, VEGFA, CILP2, SMIM19, GSTCD, H1-10, PCSK1N, FBXO32, LACTB, TDP1, TNIP1, MMP24, RGS2, INSIG1, NCAPH2, FN3KRP, CNTNAP3B, TBC1D2, ELMO1, NOX5, CSMD2, CPE, SOX11, TMT1A, RASD1, FKBP14, FBLN7, WNT5B, EZH2, TNFSF4, SYCE1L, CITED2, PBK, TMEM151A, ISG15, FAAH, GADD45G, CENPC, LRRC8D, LYPD3, CDKN2C, NCAPD2, FRAS1, CYGB, MZT1, SLC49A3, FZD1, GTF2IRD2, MEOX1, ANO1, FBXO5, BARD1, NTSR1, CYB5R2, CDKN2D, BBC3, ANO5, COX6B2, ARHGAP11A, CPA3, DCHS1, NEIL3, COL24A1, PCLAF, ORC1, KBTBD8, CDK2, WDR54, ARLN, ARTN, ATP23, C1QL4, PCDHB11, FAM131B, RHNO1, NR4A2, OSR1, MMP3, PKN3, RUMY4, MAP2, H2BC21, ARHGAP19, LRRC32, HAUS8, HACD2, IL12A, BLM, SULT1B1, TUBB3, C1S, CENPM, LATS2, C4orf46, RRAS2, KIF24, TXNIP, SPP1, ROR1, AQP1, SNX18, NUF2, ZNF85, NR2F1, DNTTIP1, GIPC3, E2F2, GALNT14, PLPP4, BNIP3L, ST6GALNAC2, SHMT1, KIF15, PIMREG, MDGA2, EXTL1, ANKRD45, PARPBP, FAIM, PDK3, LGR4, CDKL5, FST, ANKRD1, TMEM158, PCK2, E2F7, PCBD1, GDF15, LDB3, LRAT, PTGIS, TRIB2, MGAT3, ALOXE3, ITGA11, PPM1H, ODAD4, SYTL5, MMP17, TRIP13, ANPEP, GLRB, CENPN, RBM3, NAALADL2, PCDHGA10, C1orf50, DLG1, PTER, NINJ1, NETO1, ANGPTL4, RAD51AP1, ERCC6L, PKMYT1, ARK2C, SGO2, LIMA1, AFAP1, ANGPT1, BMP4, NLRX1, CDH10, SOCS2, NABP1, LRP8, TSPOAP1, NUDT1, LIN9, GNPTAB, PCDHA11, TBX10, ENPP2, SLFN13, DIRAS3, VSIG8, PTPRH, NHSL1, RNF157, GLIPR2, RCN1, KCTD16, KIF22, IDUA, SLC4A11, ITGA6, RLF, TFRC, ITPR1, HMGA1, ALDH5A1, EIF4E3, GHDC, RAB42, UBE2S, SP140, PABIR3, RBM20, CA12, ACHE, SYNPO, CACNG4, GPR146, TMEM107, DNAI3, UQCC3, RGS5, KHK, KCTD19, REEP4, H2BC5, SAMD5, LONRF2, GGT7, NBPF8, CDC7, VWA8, SDSL, SEMA4B, C14orf39, MXI1, CYP27A1, RUMY2, DDIT4L, CLEC2A, POLE2, FIBIN, PVR, TRIM22, S100A3, TNFRSF11A, NEK3, NXPH4, DNAH11, SCN4B, EEF1AKMT2, PXMP4, ABLIM3, TEDC1, MSX2, ADAMTS5, ANGEL1, POC1A, RFTN1, PLXDC2, CIART, CACNA2D4, ACSS3, H3C4, RFX5, LRR1, COL9A3, CCDC160, TMEM143, RMI1, SCN2A, DSC3, ANGPT2, SLC20A2, H4C8, SYDE2, PPP1R3C, PSCA, SLC7A14, CHPF, PLCB4, MASTL, GALNT10, CTHRC1, PFKFB3, EME1, RNF150, CDK19, KNTC1, MAMDC2, GMNN, TIE1, CDKN3, HMGCS1, MTFR2, ATP6V0E1, FGD4, CTDSP1, CEP135, SASS6, ORC6, PGF, SSTR1, FZD8, PDE4A, RFC2, ETV4, FAM229A, VWA5A, ARHGAP4, SELENOM, G6PD, ANLN, TLL1, SLC27A3, UCHL1, DKK3, RRAD, B3GALT2, PPFIA4, NAV2, CA11, GUSB, NRXN3, DPP4, MAPK13, DDIT4, SCD, AMIGO2, CHAF1B, CLU, ABLIM1, TROAP, RPA3, DUT, RHEBL1, NKIRAS1, SEC22B, SYNGR2, CHST7, SDCBP2, BUD13, PODN, CACHD1, FAM111A, NNMT, SMC4, GULP1, CXCL16, PFKL, DDX39A, SLC2A9, ABCA1, P2RX6, MFAP4, RAC2, SLC36A4, TENM2, ME3, DACT3, PLEKHM1, ACLY, EGR1, KIAA1328, NTRK3, EMILIN2, SLC17A9, FAM161A, TYMP, PLEKHG4B, ZNF747, MAP2K3, PLCXD3, SLC6A15, PCDHB13, MANEAL, SREBF2, NRG1, FRMPD3, SH2D3C, PDE1C, RNF144A, TGFB2, FIBCD1, RPS27L, TNIK, TFPI2, NR5A2, DYNC1H1, KIF20B, SOX15, DNAJB11, FAM20C, UPP1, LRP1, DAPK1, PFKP, SPARC, C18orf54, LUM, DNA2, MST1, LAMA1, MANBA, ITPKA, ANKRD37, FDFT1, CCND2, PLXNA4, TMEM120A, NXT2, PSMC3IP, SOX21, SHROOM1, CREB3L4, UBE2H, MAP1LC3C, CDC25B, CCNA2, DUSP8, BAMBI, CDKN1C, PPM1K, SPA17, CMSS1, CDC20, OARD1, MELTF, ESPL1, EMC9, PRR11, FANCM, KIF23, AUH, RRM2, SPTBN5, ZNF880, KRT7, PLCB2, NDC1, GNRH1, MCC, EYA4, MT-ND4L, PTP4A3, CBX7, SAT1, ID2, PLK2, PLK4, H2BC15, TFR2, CD82, GLYATL1, ALDOC, LYL1, ANKRD17, RHOU, LDLR, RSBN1, MMP15, MUC19, PRSS53, EFCAB11, TRIM7, PCDHGC4, PRNP, MAP3K7CL, ZMYND10, TYMS, GPR20, PRTFDC1, DOCK6, DKK2, TMEM59L, SPC24, PCDHGB1, LCP1, GINS2, SLC16A2, NR4A3, MEIS3, SKA1, HOXB3, CCDC39, LMAN2L, ATP10D, NOXA1, LRRC45, KCNK2, TRDMT1, SEC14L2, IKZF2, KLF11, ENC1, EBI3, RTN4R, BDNF, FADS2, SRPRB, CPA4, DSCC1, BCL2L12, RNFT2, NATD1, NEK2, NEURL1B, TEF, EPOP, MYLK2, SAPCD2, OPN1SW, BTN3A3, CYB561, SCARA3, CACNA1H, LGALS3, SH2D4A, NFIL3, PALLD, DHCR7, ANKZF1, PKD1L1, ZNF486, C2orf72, PPP1R13L, KAZN, KIT, DNALI1, HEG1, HPDL, STIL, NPR3, LYNX1, LIMS2, EVA1C, SYNE3, COL8A1, PLP2, BRICD5, CCDC9B, CLDN6, SVIP, SETBP1, PARD3B, DYNC2I1, POLA1, HNRNPA1L2, TKT, HK2, PREPL, SESN3, PIK3C2B, GDF5, SLC16A3, KRTAP1-5, CALD1, SKA3, FOXS1, MTSS2, EMP2, CROCC, ABAT, OXTR, IFI27L1, PCDHGB4, CEP162, MICAL2, RCAN3, HINT2, APOLD1, MGST1, CENPA, LSS, AP1G2, MAP7D3, CCDC150, CKS1B, SERPINH1, MAP1A, HS3ST3A1, MCM5, HYOU1, FOXRED2, EXO5, GINS1, NPEPL1, GCLM, NDRG2, SYNJ1, INSYN1, NUDT6, ZSWIM6, GLYCTK, SETD7, PTMA, TLR2, VASN, NEMP1, OLR1, NDRG1, TLCD1, KIF21A, GPSM2, CNNM1, SVEP1, HDHD5, SLC29A4, ARHGDIB, LDHA, HGF, MAML3, ZNF610, B9D2, PDP2, ROPN1L, MPZL2, H2AC6, C9orf72, CDKN1A, TMEM220, TPST2, TRH, NOL6, PTGS2, PCYT2, NUSAP1, MIMS1, SFN, WIPI1, PPME1, PTCH1, CENPF, BICRAL, FLRT2, TRIM55, SERPING1, KDM3A, TALDO1, ADAMTS18, MINAR1, NSD2, CEP55, CNST, FAM107B, HOPX, NMB, HAPLN1, LRRC17, TMEM132B, LMCD1, PDE8B, PTGER4, ACVRL1, ARHGAP42, SPC25, RAD21, C1orf198, SEL1L3, LMNB1, TNFRSF13C, ERRFI1, SYNE2, CCDC15, GHR, WSB1, THEM6, PRRT4, TRPC4, SERPINB7, HIPK2, PAK3, IL1RAP, KIF18B, DUSP5, MSMO1, AMPD3, PIGA, NCDN, ALDOA, LRRC8C, TPX2, SLC37A2, ATCAY, TXNRD2, NEMP2, AGTPBP1, INHA, CFAP157, SH2D5, S100A4, TUB, S100A2, SIRPA, TMEM240, ENPEP, COXFA4L2, CA9, MARS2, PARP11, SH3BP5, MXD3, NDST3, HMGCR, BMAL2, PRDX6, PTPRB, CYB5R1, NCSTN, GASK1B, GPX7, ADA, RAPGEF6, C1QL1, ANOS1, EGLN3, IRAK2, ASPM, CYP2A6, STARD4, DTYMK, FASN, PAQR4, H1-2, RPL39L, AFP, SLC41A2, CDC42BPG, ARHGEF16, SEMA7A, MVK, TMCC3, GFAP, MMP1, FRMD3, FAM110A, CHRDL1, SH3BGRL2, NOL3, ASF1B, MT2A, SLC24A5, LRRN1, E2F8, GPR153, SDHAF4, DOK6, TPP1, ATAD5, NSDHL, PLCH2, PRX, GRB7, ZBTB14, GCAT, SMPD1, NCR3LG1, ETV1, H3-3B, DTL, SACK1F, PRR5, CRACD, GBP1, CEP152, HSPB6, RASL12, IGFBP4, PRC1, SPON2, SUGCT, ADAMTS14, ZNF528, CALHM6, NFASC, BUB1B, IQGAP3, ARHGAP11B, TAF13, PRPS1, KCNK6, BRIP1, F2RL2, DAAM2, POSTN, ZSWIM4, RPS6KA4, CXXC5, NCAPG2, EBAG9, HUNK, UBE2E3, ASCC3, TUFT1, AMOTL2, SLC25A25, RMI2, FBXO4, PDE6B, INTS8, SUSD5, JAK3, SERPINI1, AMH, SCN2B, CACNA1C, CLDN7, MNMIP1, HMGN2, GEM, ADPRH, PHLDA3, TRIOBP, ARMCX3, HIF3A, DEPDC1, PDE4B, KRTAP2-3, LIPT2, NRP2, OSBPL10, GGCX, SQLE, CENPL, ZNF684, CHAC1, LY6K, RRM2B, PNMA2, EDEM2, CCN1, NRTN, ABTB2, TSC22D2, INTU, BGN, LUZP1, RAMP2, CNTRL, PAPPA, GFRA1, TRIM59, RNF144B, HROB, TMEM50B, CCNB1, PDE4DIP, ADGRG1, C16orf86, KLF6, CAMK2B, SFR1, TPBG, POFUT4, ENO2, TFB1M, SUV39H1, ALDH4A1, COL27A1, TIGD7, HMCN1, DLGAP5, WNT7B, TCEA3, LAMA5, EVC2, TMEM178B, CRHBP, DNAJC1, COMT, TXNDC16, SP140L, MMP23B, PCSK9, RASSF1, SLITRK1, CLEC2B, DBP, HILPDA, PCDHA2, ANGPTL2, RAPGEF4, CCDC80, DNAJC6, GPC1, TIMELESS, WDR62, FAM241A, TM7SF3, FDXR, PIEZO2, FAT4, DARS1, ARHGEF37, NCAPH, SIL1, SESN1, CFAP96, SERPINE1, LZTS3, HBEGF, PRICKLE1, KYNU, ENO1, CYTH4, FBLN5, EXO1, TRAIP, MXRA5, ANXA2R, CD9, SLC34A3, INPP5D, PCDHB8, FAS, C21orf58, PRIM1, SLIT3, GATA2, CBR3, AASS, MMP2, BNIP3, CRYAB, SYP, SESN2, TMEM200B, CCNG2, PPARGC1A, ADAM12, ZNF292, RAD9B, PROCA1, PHF7, ITPRIPL1, KIAA1671, PRELID2, BHLHE40, LYPD6B, KCTD1, ZBTB42, EMP1, CREG1, MUC1, KNSTRN, CXCL6, RRS1, IGFBP6, GIPR, ARL6IP1, CEP128, NALCN, ARL4A, TMLHE, DHRS12, OIP5, USP1, IQGAP2, ERO1A, SMIM10, KIF18A, SDK2, SCN1B, ERFE, LRRC15, FILIP1L, ADGRB2, AMT, SNAP25, ECT2, FAM171B, TOP2A, S100A6, PLK3, TNFRSF11B, NOTCH3, HSPH1, MT-ATP8, EPS8L1, DMC1, HIRIP3, FANCI, TMEM38B, CLDN4, THSD1, MYF6, RBL1, TTK, GABPB2, NUDCD2, PIK3R3, SLC38A6, CLSTN2, FANCL, SHC4, MAP10, SULF1, SPACDR, ZNF367, VIM, RUSC2, MAD2L2, HK1, OXER1, GEN1, INKA2, ATF3, GLS, TCF19, COLGALT2, HSPG2, MYEOV, SOBP, GUCA1B, LMOD1, CDT1, EGF, RECQL4, LEMD1, CCDC34, DNAJB4, NOSTRIN, CDCA5, FLT1, PPP1R35, MCM7, HMGB2, NEFM, SLC43A3, FRRS1L, SMC3, ATP8B1, INHBB, MACF1, BRCA2, ZNF804A, NTRK2, NIPAL1, MAMSTR, SERPINB1, DBF4, TMEM150A, DAB2, RPS6KA5, NQO1, TOB1, TNFSF9, TH, NEXN, MPI, SACK1D, GALNT16, CENPQ, GPD1L, LUZP2, DLG3, PKP3, NAGS, SPAG4, NT5C, RND3, ZFHX2, HTR1D, RTN4RL1, CSGALNACT1, BCL11B, PDK1, NID2, C2CD2, DYNC2I2, PKP2, PPIC, IL27RA, MKI67, CNN1, THBS2, HMG20B, NUDT18, ZNF653, PAG1, RCAN1, ZWINT, PIH1D1, SLC7A11, CDIP1, OSTM1, MATN3, CYP2S1, NPDC1, SYN1, SLC2A6, CLDN1, SUSD6, LFNG, MEST, SHISA4, PRDM8, ADAMTS12, DOK5, COL13A1, RNASEH2A, AKR1B1, FES, TFAP2C, TMEM130, FAM13A, DYSF, RAD54L, LASP1NB, PKNOX2, YEATS4, CFAP251, CDK1, EGLN1, FNDC3B, DDAH1, LCN9, SLC35F5, COL21A1, PPARGC1B, PFKFB4, ZNF395, MDM2, DNAJC22, CCDC157, ZNF771, SHROOM3, SHCBP1, STRA6, SQSTM1, KCNS1, FAM111B, LTBP1, HSPA12A, ZNF341, CFAP300, IL18, CDCA2, PHETA2, PELI2, HS6ST2, GLIPR1, SLC43A2, ZHX2, HMGB3, CIT, SNAPC1, IL17RE, LAYN, TPD52L1, NSMCE4A, CBX2, ANP32E, SPANXD, C6orf141, GAP43, TMTC1, TESMIN, VGF, RACGAP1, TSPAN11, GPRC5C, UNC13D, KIAA1755, PER2, SNRPN, LRP1B, HHEX, TACC3, RASL10B, E2F1, RASGRF1, STX1A, IGF2R, NDNF, ABI3, UBE2C, EPHX1, QPRT, RGPD2, ARHGEF39, CDCP1, VMAC, IGDCC3, ARSG, CCDC163, TULP2, RTKN, ME1, MIS18BP1, ALDH1B1, COL9A2, CTDSPL2, RHPN2, ALKBH2, ITGA2B, PAWR, H2AZ2, IRAG1, RPP25, TMPO, ESCO2, MYO5C, FRMD6, EXOSC9, AR, PCDHA4, CKAP2, H2AX, S100A10, CBX5, PHYHIP, FGF14, LDOC1, FANCA, CHST11
